Gene lists read by software from the paper's tables and supplementary files (Rummagene). Names were converted to human gene symbols, whatever the organism studied; row order is not kept.

Genes (6): CHI3L1 CRP CXCL8 IL18 IL6 MCIDAS
Column: main.nxml-Table_1-Sample

Genes (7): CCL2 CHI3L1 CRP CXCL8 IL18 IL4 IL6
Column: mmc1.docx-5-Marker

Paper: PMC11331696
